Source: Rummagene, which extracts columns of genes from supplementary tables. Genes are given as human symbols even where the study used another organism, and not in the table's order.

Genes (9): AGR2, BCL2L14, CRISP3, ETV6, GUSB, LRP6, MAF, MMP9, MNX1
Column: BLOODA_ADV-2023-012161-mmc1.pdf-2-Gene_name

Paper: PMC11460460
